Source: Rummagene, which extracts columns of genes from supplementary tables. Genes are given as human symbols even where the study used another organism, and not in the table's order.

Genes (853): AACS AARS1 AARS2 ABCA3 ABCB6 ABCC1 ABR ACAD8 ACO2 ACTN4 ACTR1A ADA2 ADAM11 ADAM23 ADK AEBP1 AGBL5 AGK AGRN AHCYL1 AHSA1 AKAP13 AKR1A1 ALDH2 ALDH4A1 ALG12 ALG3 ANAPC16 ANKRA2 ANKRD13D ANKRD52 ANKS3 ANP32A AP2A1 AP2M1 APEH APRT ARAP1 ARFGAP1 ARFGAP2 ARFIP2 ARHGEF11 ARHGEF2 ARMCX1 ARMCX2 ARRB2 ASNS ASRGL1 ATP13A1 ATP1A3 ATP1B2 ATP2B1 ATP2B4 ATP5F1D ATP5MC1 ATP5PD ATP6AP1 ATP8B2 ATPAF2 ATXN2 ATXN7L3 AXIN1 B4GALT7 BAG1 BAIAP2 BAX BCAM BCKDK BEX3 BEX4 BLTP2 BMP7 BOK BRD8 BSCL2 BTG3 BUB3 BUD23 C1orf52 C2CD2L C8orf58 CACNA2D2 CACNB3 CACNG7 CAMK2G CAPN1 CARM1 CARMIL3 CASC3 CBX4 CBX8 CBY1 CC2D1A CC2D1B CCAR1 CCDC120 CCDC137 CCNDBP1 CCNK CCT2 CD151 CD276 CD320 CD81 CDAN1 CDIPT CDK16 CDK2AP2 CDK5 CDK5RAP1 CDK9 CDR2L CDT1 CELSR2 CELSR3 CENPV CFAP298 CHD3 CHPF CIAO2B CIAO3 CIRBP CKB CLCN6 CLK3 CLN3 CLPTM1 CLPTM1L CLSTN3 CNPY4 CNTNAP1 COL4A2 COPA COPE COPS6 CORO1C COX19 CPT1B CRAT CRELD1 CRY1 CRY2 CSK CSNK1D CTNNA1 CTU2 CUL7 CUL9 CWC15 CXXC5 CYB5R1 CYBA CYBC1 CYRIB CZIB DAB2IP DAGLB DAPK3 DBNL DCTN2 DCXR DDX1 DDX20 DDX42 DHCR7 DHPS DHX30 DIPK1B DISP3 DLG3 DLL1 DLL3 DNAJA2 DNAJC16 DNAJC19 DNAL4 DNMT1 DNMT3A DOCK3 DOLPP1 DPAGT1 DPF2 DPM2 DPYSL4 DRG2 DUSP12 DYNC1H1 DYNC1LI1 EBP ECE1 ECHS1 EED EEF2 EFEMP2 EFNA3 EFNA5 EFNB3 EFTUD2 EGLN2 EHBP1 EI24 EIF2AK3 EIF3G EIF4ENIF1 ELOVL1 EP300 EPB41L3 EPHA4 ERAL1 ERBB2 ERF ERGIC3 ERLIN2 EXOSC1 EXOSC2 EXOSC4 FADS2 FAM149B1 FAM171A2 FAM174C FAM20C FAM241B FAM3A FAM50A FAN1 FANCA FBLN1 FBRS FBXO31 FBXO42 FBXW8 FBXW9 FECH FIBP FKBP1B FKBP2 FKBP3 FKBP7 FLCN FLII FLOT2 FNTA FOXK2 FRMD8 FSTL1 FUBP3 FZR1 G6PC3 GAA GALE GALT GAMT GATAD2A GATAD2B GATD1 GBF1 GGCT GGCX GLG1 GLT8D1 GMEB2 GMPR2 GNAI2 GNB2 GNPTG GNS GOT2 GPC1 GPKOW GPR108 GPR137 GPRC5B GPS1 GPX4 GRAMD1A GRAMD4 GRHPR GRIP2 GRN GSTA4 GSTP1 GSTZ1 GTF3C1 GUK1 GUSB GYS1 HAUS8 HCFC1 HDAC11 HDAC5 HDHD5 HECTD3 HEXA HGS HIP1R HIRIP3 HMBS HMGXB4 HNRNPL HNRNPUL2 HOOK2 HSCB HSD11B1L HSF1 HSPA9 HTRA2 HUWE1 HYAL2 HYOU1 IFFO1 IFI27L2 IFT46 IGDCC3 IGLON5 IGSF1 IGSF8 ILF2 IMPDH2 INPP4A INPP5K INSIG2 INTS3 IPO13 IRS2 IVD JAG1 JAG2 JMJD8 KCNH2 KCTD10 KDELR1 KDM2B KHSRP KIAA0319L KIF1A KIF21B KIF22 KIF5A KLC2 KLC4 KLHDC3 KLHDC8B KMT5C KPTN KRTCAP2 L1CAM LAMB2 LAMP1 LARP7 LEMD3 LETM1 LGALS3BP LGI4 LIMK2 LMAN2 LMNB2 LOXL1 LOXL3 LPAR2 LPCAT1 LRCH3 LRFN3 LRFN4 LRP1 LRP5 LRRC41 LSM5 LTA4H LTBP4 MACO1 MAD2L2 MADD MAGED1 MAN1B1 MAN2B2 MANF MAP2K7 MAPK3 MAPK7 MAPKAPK3 MARF1 MAST1 MAST3 MAT2B MBD4 MBIP MBOAT7 MCM2 MCRIP2 MDK MED12 MED15 MED16 MED25 MEF2D MEGF6 METTL13 MFAP2 MFGE8 MFN2 MGAT4B MIA3 MIB2 MICOS13 MIDN MKNK1 MKNK2 MKS1 MLF2 MLST8 MLXIP MMP15 MMS19 MORC2 MPDZ MPST MPV17 MRPL1 MRPL2 MRPL21 MRPL4 MRPL52 MRPS2 MRPS26 MTA2 MTCH1 MTFP1 MTSS2 MVK MYO15B MYO9A NAA10 NAB2 NAGA NAPA NAT10 NAT14 NCKAP5L NCOR2 NCSTN NDUFA11 NDUFA13 NDUFA7 NDUFB8 NDUFS2 NDUFS7 NDUFS8 NES NFE2L1 NGDN NIBAN2 NINL NLE1 NLRX1 NMRAL1 NMT1 NMT2 NOP14 NOP53 NOTCH3 NPC1 NPM3 NR1H2 NR2F6 NRBP1 NRBP2 NRDC NRP1 NRSN2 NT5C NT5C2 NTHL1 NUB1 NUCB1 NUMA1 NUP188 NUP210 OCRL OGFOD1 OS9 OXSR1 P4HB PAFAH1B1 PANK4 PARP8 PBX3 PCCB PCIF1 PCNX3 PDE6D PDHA1 PDIA4 PDRG1 PDXDC1 PER1 PES1 PEX14 PEX19 PEX6 PFDN5 PGAP6 PHAF1 PHF12 PHRF1 PICK1 PIGQ PIGS PIGT PIGU PIH1D1 PIM3 PIP4P1 PITPNB PKMYT1 PKNOX2 PLBD2 PLCB3 PLCD1 PLD3 PLEKHH3 PLEKHJ1 PLEKHM2 PLK1 PLK2 PLOD1 PLOD3 PLRG1 PLTP PLXNA1 PLXNB2 PMPCB PODXL2 POFUT1 POGLUT1 POGZ POLB POLG POLL POLR2A POLR2C POLR2G POLR3A POMT2 POP4 POR PPDPF PPID PPIG PPP4C PPP5C PPP6R1 PRAF2 PREB PRIM1 PRKAB1 PRKAG1 PRKAR1A PRKCD PRKCSH PRMT1 PRMT2 PRPF31 PRPF8 PRPSAP1 PRR5 PSENEN PSMA7 PSMB10 PSMB7 PSME1 PSME2 PTDSS2 PTK7 PTMS PTPN23 PTPRA PTPRG PUSL1 PYCR2 PYGM QPCTL QSOX1 R3HCC1 RAB11FIP4 RAB34 RAB40B RABAC1 RABEP2 RACK1 RAD23A RAD52 RAI1 RALY RARA RBM10 RBM22 RBM3 RBM34 RCE1 RCN3 RCOR2 RELA RETSAT REV1 RFNG RFT1 RFX1 RFXANK RGS19 RIC8A RIOK1 RIOK3 RND1 RNF122 RNF166 RNF220 RNF25 RNPEPL1 RPAP1 RPN2 RPS6 RPUSD3 RRBP1 RRP7A RUFY1 RXRA SAFB2 SAMD14 SARS2 SBF1 SBNO2 SCAMP3 SCARB2 SCYL1 SDC1 SDF4 SELENON SEMA4B SEMA4C SEMA4D SEMA7A SENP2 SENP3 SERINC2 SETD1B SETX SEZ6L2 SF3B2 SGTA SH3BGRL3 SH3BP5L SHMT2 SIK3 SIRT7 SLC12A9 SLC1A5 SLC25A1 SLC25A23 SLC25A25 SLC25A39 SLC26A11 SLC27A5 SLC29A1 SLC29A2 SLC2A6 SLC2A8 SLC35A2 SLC35B1 SLC35H1 SLC38A7 SLC48A1 SLC67A1 SLC9A1 SLC9D1 SLIT1 SMARCD2 SMG5 SMO SMTN SMYD5 SNAPC4 SNAPIN SNX17 SORT1 SOX13 SPECC1L SREBF1 SREBF2 SRP68 SRSF4 SRSF5 SRSF7 SSR4 SSRP1 SSU72 ST6GALNAC4 STARD4 STK11 STK11IP STOML2 STRA6 STT3A SULF2 SUMF2 SUN2 SUPT16H SUPT6H SURF6 SV2A SYNGR1 SYNGR2 SYVN1 TAF10 TAF6 TALDO1 TAMALIN TAX1BP3 TBC1D10B TBC1D16 TBC1D17 TBC1D24 TBKBP1 TBL2 TCEA2 TCEAL9 TCERG1 TCN2 TELO2 TERF2 TEX261 TFPT THAP3 THBS3 THRAP3 THY1 TIMP1 TLN1 TM2D3 TM7SF2 TM9SF1 TM9SF4 TMCO6 TMEM101 TMEM106C TMEM107 TMEM120A TMEM131 TMEM131L TMEM147 TMEM160 TMEM175 TMEM179B TMEM18 TMEM187 TMEM205 TMEM214 TMEM223 TMEM42 TMEM43 TMEM44 TMEM59L TMEM63B TMEM69 TMEM9 TMX2 TNFRSF1A TOR1A TOR2A TOR3A TPCN1 TPP1 TPRA1 TRAF7 TRAPPC2L TRAPPC6A TRIP10 TRPT1 TSC22D3 TSPAN17 TSPAN31 TSPOAP1 TTYH3 TUB TUBB3 TWF2 TXLNA TYRO3 UBAC1 UBAP2 UBE2O UBE2Q1 UBE2T UBL5 UBL7 UBP1 UBR2 UIMC1 UNC119 UNC45A UNK UPF1 UQCRC1 UQCRC2 URM1 USP10 USP11 USP31 USP42 UTP4 VANGL2 VAT1 VCL VEGFB VLDLR VMA22 VPS33A VPS37D VWA1 WAC WBP2 WDR11 WDR5 WDR54 WFS1 WWP2 XPC XPO5 XPO7 XRCC3 XYLT2 YEATS2 YIF1A YIF1B YIPF2 YTHDF2 ZC3H18 ZC3H7B ZDHHC1 ZDHHC16 ZDHHC18 ZDHHC24 ZFP90 ZFPL1 ZFYVE19 ZMIZ1 ZMYM3 ZNF274 ZNF3 ZNF335 ZNHIT3 ZNRF1 ZSCAN18 ZZEF1
Column: supp_gr.276898.122_Supplemental_Tables_S1_to_S35.xlsx-Supplemental_Table_S6-GENE
Caption: Supplemental Material

Genes (56): ACHE ADAM11 ADD3 APC2 APTX ARHGEF11 ARHGEF2 BIN1 BLTP1 CACNA1A CCDC120 CCDC136 CD47 CELSR2 DCTN4 DMXL2 DNM1 DOCK3 EXD3 EXOC7 FBXO41 FRMD4A GOPC GRIP1 HERC4 LYSMD4 MAPK9 MEAF6 MINDY1 MPP3 NUMBL PANK1 PARP6 PCLO PHF21B PPFIA3 PRRT2 PSAP PSD PTPRN PTPRS SH3PXD2A SLC1A6 SLC25A27 SPTAN1 SRRM3 STRADA SULT4A1 SYNGR3 TACC2 TBC1D9B TPD52L2 TTC31 VAMP1 WNK2 ZNF160
Column: supp_gr.276898.122_Supplemental_Tables_S1_to_S35.xlsx-Supplemental_Table_S7-GENE
Caption: Supplemental Material

Genes (139): ACAP1 ACAP2 ACP6 ACRBP ADAM15 ANK3 ANKS1A AP1G2 APOE ARHGAP39 ARHGAP45 ARHGEF1 ATP6V0A1 BIN1 C16orf86 C2orf68 CABIN1 CASK CCDC93 CDC14B CDK18 CHRNB1 CNNM3 CRELD1 CSKMT DAB2IP DEPDC5 DLG1 DLG3 DNAJB2 DNASE1 DNHD1 DNM2 DNMT3B ELMO2 ENSA EPB41L1 ERI2 FANCA FGFR4 FKBP11 FLNA GAL3ST4 GALNT7 GANAB GLB1L2 GLYCTK GTF2I GUSB ICAM3 IL17RC IL4R INTS10 ITGA7 ITPR3 KIF1B KIF9 LAS1L LRRCC1 LRRFIP2 LSM14B MACF1 MADD MAP4K4 MAPKBP1 MAST2 MICAL1 MIF4GD MINK1 MRPL11 MTA1 MTMR6 MTX3 MYO6 MYO9B NAALAD2 NECTIN1 NFASC NLE1 NOS3 NRBP1 PATJ PAXX PDE6B PDLIM7 PFKFB3 PHF10 PHF21A PHKB PLD2 PLEC POLM PTPN1 PTPN18 PTPRD PXDN PXK RAB28 RALGPS1 RASAL2 RELCH RGS14 RIF1 RPS24 RUFY3 RUSC1 SCRN2 SEC31A SLC37A4 SLC44A2 SNX21 SORBS1 SRGAP3 ST7 STAG3 STK10 STX3 SYNGR1 TACC2 TCF20 TEX9 TMEM184B TMEM39A TNPO2 TOR1B TPD52L2 TPM1 TRERF1 TRIO TSPAN4 UNC13B UPP1 VAV2 VLDLR VPS13C VRK3 WWC3 ZFYVE21 ZMYND8
Column: supp_gr.276898.122_Supplemental_Tables_S1_to_S35.xlsx-Supplemental_Table_S8-GENE
Caption: Supplemental Material

Genes (140): ACAD10 ACP6 AEN ALG13 ALMS1 ANAPC4 ANK3 ANKS6 AP4E1 ARMH3 BACH1 BAG2 BAZ1A BEND4 BMP1 BPTF CA14 CASP2 CAT CCDC40 CDK5RAP2 CENATAC CEP192 CLN6 CROCC CRTC2 CSPP1 CTTN DDX51 DMXL1 EIF4H EP400 ERI2 EZH2 FADS3 FANCC FBF1 FERMT2 FHOD1 FLNB GINS1 GOLT1B GSTCD HMGN3 HNRNPM HPS3 HPS5 IFT172 INTS6L ITGA6 ITGAV JMJD1C KLHL20 LIG1 LIMA1 MED14 MEF2A MEGF6 METTL6 MRPL16 MTNAP1 MUTYH MYO18A NAA16 NCOA5 NEK3 NEO1 NOC3L NOTCH2 NSUN2 NUP133 NUP37 ORC6 OTUD3 P4HA1 PAAF1 PAFAH2 PHF20L1 PINX1 PKMYT1 PLD2 PLEKHG2 PLEKHG4B PLEKHH1 POLH POLM PRDM10 PTGR2 PTPN13 QSER1 QTGAL RAD52 RALGAPA2 RBM4B RHBDF1 RNF213 SAAL1 SBNO2 SDAD1 SFPQ SIPA1 SLC12A4 SLC9A8 SPAG5 STK38 TACC3 TAF1 TAPT1 TCHP TCTA TENT2 TEX261 THOC1 TLN1 TMEM165 TMEM168 TMPO TOE1 TOP6BL TOR1AIP2 TP53I3 TSLIG1 TSLIG3A TSNARE1 TSPAN11 TTC32 TTC7A TTL TTLL6 UBE2G2 UBR2 UGGT2 USP40 UTP20 WDR19 WDR73 XPO4 XRCC3 ZFYVE16 ZXDC
Column: supp_gr.276898.122_Supplemental_Tables_S1_to_S35.xlsx-Supplemental_Table_S9-GENE
Caption: Supplemental Material

Genes (201): ABCA7 AGBL5 ALDH4A1 ALKBH2 AMACR AMH AMT ANO8 APH1A ARHGEF11 ARHGEF18 ARMCX4 ARMCX6 ATF3 ATP2A2 ATP2A3 ATXN2L BAIAP2 BLOC1S3 C16orf86 C1QTNF6 C2orf81 C8orf33 CALD1 CAMKK2 CARD8 CCDC57 CCNG1 CD46 CDC16 CDCA4 CELF5 CLK1 CLK4 CLN3 CMTM4 CPAMD8 CREBZF CSK CSNK2A2 CTNS CTTN DBF4B DCAF11 DCUN1D2 DELE1 DFFA DHX34 DLGAP4 DNMT3B DUSP28 EARS2 EBNA1BP2 EEF1B2 ELMOD3 ELOB ELOVL6 ESF1 EWSR1 FBXL15 FCGRT FIZ1 GAPDHS GATD1 GGA1 GLG1 GOSR2 GPR153 GPRASP2 GSDMB H2AJ HCN3 HERPUD2 HLTF HNRNPM HSD17B1 HSDL1 HSPBP1 IER2 IGDCC4 IL18BP INTS6L IPO5 ITPRIPL2 JAK3 JRK JUP KAT5 KCNC4 KCNQ2 KDM2B KLHDC9 KPTN LARP7 LIME1 MAMSTR MAPK8IP3 MDK MED16 MIS12 MOGS MRPL35 MSL1 MTF2 MTMR1 MTO1 MYBBP1A MZF1 NIF3L1 NKIRAS2 NOL3 NRBP1 OBSCN OBSL1 ODF2L OTUD5 P2RY11 P4HTM PAQR6 PAWR PEX26 PHACTR1 PHF8 PICALM PIGO PIGS PILRB PIP4K2C PLEKHA1 POLL POLR3H POMGNT1 PPIL2 PPP1R3E PRKRA PYCR1 QSOX1 RAB24 RAC3 RANBP6 RBFOX3 REL RPL10 RPS6KL1 RSKR RSRC2 S100PBP SCAMP4 SEC14L1 SH2B1 SHANK3 SIN3B SKIL SLC10A3 SLC27A5 SLC2A11 SLC35A1 SLC41A3 SLC5A6 SNED1 SNX21 SRSF1 SRSF6 STAMBP STK25 STK35 STYX TACC2 TENT2 TMEM138 TMEM205 TMUB1 TNNI3 TNRC18 TOMM40 TRIM23 TRIP12 TRNAU1AP TTLL3 TUBG2 TULP3 UBP1 VEGFA WDR27 YJU2B ZACN ZCCHC9 ZFP41 ZNF12 ZNF283 ZNF337 ZNF514 ZNF549 ZNF577 ZNF646 ZNF664 ZNF692 ZNF7 ZNF707 ZNF789 ZSWIM7
Column: supp_gr.276898.122_Supplemental_Tables_S1_to_S35.xlsx-Supplemental_Table_S10-GENE
Caption: Supplemental Material

Genes (198): ABCD4 ADAM17 AFF4 ALG13 ALKBH6 ANKRA2 AOPEP AP1G2 AP4M1 ARFGAP1 ARHGEF7 ASL ASXL1 ATAD3B ATP13A3 ATP6V0A2 ATPSCKMT ATR ATXN7L2 BPTF BRME1 C2CD2 CAPN7 CC2D1A CDC16 CDK10 CELF1 CEMIP2 CEP57 CEP70 COG7 COX15 CPSF6 CSNK1D CYBC1 DBR1 DCAF17 DDRGK1 DENND4C DGCR8 DGKD DHX34 DIP2A DIP2B DMXL1 DNAAF9 DNMT3B DOT1L ELP1 EMSY ERCC3 ERCC8 FAR1 FBXO9 FCSK FGFR1 FLVCR1 FOXJ3 FSAF1 GAK GFPT2 GOLGA1 GPATCH1 GTF2H1 GTF2H3 HECTD2 HELZ HEXD HPS4 ICAM3 IDE ILKAP INPP4A INPP5E INTS3 INTS6L IQSEC1 LIPG LPCAT4 LSS MAP3K4 MARF1 MED13L METTL3 MIER1 MKS1 MRPL16 MTF2 MTHFSD MTR MXD3 MYEF2 MYO5A MYSM1 NAA25 NAT9 NF1 NKD2 NOL8 NOL9 NOM1 NR2C1 NSUN2 OGFR ORC6 OSBPL7 P4HA2 PACS2 PAFAH1B1 PAPOLA PAQR3 PARP2 PARP8 PCYT1A PDE3B PEX3 PGBD1 PHF2 PHTF2 PICK1 PLEKHG4B PLEKHH3 POFUT2 POMGNT1 POMT1 PREPL PRKAA2 PRKACB PRKDC PRP4K PRPSAP1 PTPN21 RAD52 RBCK1 RBM5 RBM6 RCCD1 RCOR1 RHBDF1 RNF149 ROBO3 RRAGB SAFB2 SCYL3 SETD4 SETD5 SFI1 SFT2D1 SHPRH SLC22A5 SLC25A32 SLC35E2B SLC35F5 SLC6A6 SLC7A6 SNAPC4 SOX13 SPEN SRGAP1 SRSF1 STK38 TAF1C TBP TCHP THOC1 THYN1 TIAL1 TMEM165 TNRC6B TOR1B TPCN2 TPM1 TRAF6 TRIM36 TRMU TRRAP TTC14 TTC28 UBA6 UBE2J2 UBN2 UBR1 UNC50 VDAC3 VPS13C VPS13D WDR27 WDR33 WDR37 ZMYND19 ZNF226 ZNF266 ZNF276 ZNF333 ZNF37A ZNF445 ZNF638 ZNF76
Column: supp_gr.276898.122_Supplemental_Tables_S1_to_S35.xlsx-Supplemental_Table_S11-GENE
Caption: Supplemental Material

Genes (64): ACAP1 ADAM23 ADCY3 AKAP11 ANKRD13D ANKZF1 ARF6 BCL2L2 CCDC124 CCDC66 CCNT2 CDH24 CELF2 CPAP DCAF8 DNM1L DOT1L ELMOD3 FAN1 FAR1 FLCN GPRC5B HAGHL HIF3A IFI27L1 LMBR1L LPCAT4 MFGE8 MIIP NDEL1 OBSCN PDHX PLOD3 PPP1R12C PPRC1 PRKCZ RAB1A RAD52 RAPGEFL1 RHOF RNF6 RUSF1 SETD4 SFT2D1 SH3BP2 SLC29A2 SPG7 SREK1 SRSF2 SSBP3 STAT2 TAF1C TMEM120B TMEM25 TPM1 TPRA1 UBE2Z WDR24 WDR83 YTHDC2 ZFAND1 ZMYND8 ZNF160 ZNF462
Column: supp_gr.276898.122_Supplemental_Tables_S1_to_S35.xlsx-Supplemental_Table_S12-GENE
Caption: Supplemental Material

Genes (378): ABCC2 ABHD10 ADAM28 ADAMTS5 ADCYAP1R1 AGFG1 AHR AKIRIN1 ALPK1 ANKRD13A ANKRD13B ANKRD44 ANXA4 APBB2 APPL1 ARB2A ARFGEF2 ARIH1 ARL8B ASXL1 ASXL3 ATAD5 ATG14 ATP2B2 ATP8A2 ATXN7 B4GALT5 BBS7 BBX BEND4 BIRC6 BNIP2 BRI3 C2orf68 C2orf69 CAB39 CADM2 CAMK2A CAP1 CBFA2T3 CBR4 CCDC141 CCDC82 CCNYL1 CD151 CD84 CDC14A CDC20B CDKN1B CDR2L CFL2 CHIC1 CHMP4B CIB1 CISD3 CLASP1 CLCN5 CLINT1 CLOCK CNOT6 COL4A3 COL8A2 COLGALT1 COX4I1 CPNE8 CSMD3 CTTNBP2NL CYB561D1 CYB5D1 CYP4A11 CYRIA DBNDD1 DBNDD2 DCP1A DCTD DCUN1D4 DCX DESI2 DNAJC18 DNM3 DNPH1 DSEL E2F6 E2F7 EBF3 EDIL3 EFHD2 EIF2B1 ELAVL2 ELK3 ELL2 EMB ENTPD7 EPM2AIP1 EPX EXOC6B EZH1 EZR FAM111B FAM161A FAM199X FAM76A FAM78A FAM89A FBXO33 FBXW11 FCGR2A FCHSD2 FGF14 FGR FKBP4 FKBP6 FLOT1 FLRT2 FNDC9 FNIP1 FOXP2 FYCO1 GABRA2 GATC GGA3 GHITM GID4 GIGYF2 GJA5 GLE1 GLRB GLUL GNS GOLGA6C GPCPD1 GPR158 GPR63 GREM2 GRM4 GRTP1 GSKIP GSPT1 GTF2A1 GXYLT1 GYG1 HACE1 HAS2 HECTD2 HIF1AN HIPK3 HLF HMBS HNRNPU HOXD8 HPSE IBTK IDO2 IKBKB IMPG2 INSC INTS3 IQGAP2 IQUB IRGQ ITGA8 ITK ITPK1 ITPKB KANSL1L KATNAL1 KCNAB2 KCNK12 KCNN3 KDM2B KIAA0232 KLHL25 KLHL42 KRAS KRTAP5-7 KSR1 KSR2 LAMP5 LEF1 LGALSL LHX4 LIPT2 LPAR3 LSAMP LSM11 LUC7L3 LYAR MAP1A MAP1B MAP2K1 MAP3K2 MAPK1 MAPRE2 MARCKSL1 MCEE MDGA2 MEF2C METAP1 METTL8 MFAP1 MMGT1 MOSPD1 MPZL1 MRO MTNAP1 MTRF1L MTSS1 MTSS2 MXI1 MYO5B NAA20 NDST1 NEURL1B NFIB NHS NHSL1 NKAIN2 NKAIN3 NOL10 NPTN NR1D2 NR2C1 NRG3 NSF NUP43 ODC1 P2RY1 PAFAH1B2 PAQR3 PATL1 PATZ1 PCDH17 PCDH18 PDE5A PDZD8 PEX13 PIGL PITPNC1 PLA2G12A PLAA PLEKHG3 PODXL PPARGC1B PPIG PPP6R3 PRKAB2 PRKG1 PSIP1 PTPN1 PXDC1 QKI RAB14 RAB18 RAB36 RAB6A RAD23B RALGAPB RAPH1 REPS2 RIMOC1 ROBO1 RORA RPS23 RPS6KA5 RRAS RRM2 RYBP SAP30L SASH1 SCN1A SCN2A SCN3A SDC2 SEC63 SEMA6D SESN3 SETD6 SH3GL2 SHCBP1 SHISA7 SHOC2 SIRT7 SKP1 SKP2 SLC12A2 SLC16A6 SLC1A1 SLC1A6 SLC24A3 SLC25A12 SLC25A25 SLC25A30 SLC30A7 SLC31A2 SLC36A1 SLC36A2 SLC38A1 SLC38A2 SLC6A16 SLITRK3 SMARCA1 SMURF1 SNAP91 SNRNP48 SNTB2 SOSTDC1 SPATA13 SPIN1 SPOPL SRSF4 SSBP2 ST13 ST6GALNAC3 ST8SIA3 STAU1 STC2 STRADA STT3B STXBP5L SULF1 SUMO1 SYNDIG1 TACC1 TBC1D5 TBC1D8B TBCA TBL1XR1 TBP TESPA1 TFDP2 TINF2 TIPARP TJP1 TMEM108 TMEM184C TMEM185B TMEM196 TMOD3 TMTC3 TNPO1 TRA2B TRAFD1 TRIM33 TRMT61B TTC31 TXLNG UBE2D1 UBE2D3 UBE2L3 UBE2Q1 UBE4B UBR5 UBTD2 UPF1 USP35 USP46 VPS35 VSX1 WARS2 WDR26 WDR31 WDR37 WIPF1 WSCD1 YIPF6 ZBTB34 ZCCHC3 ZDHHC17 ZFAND3 ZFHX3 ZMPSTE24 ZNF12 ZNF148 ZNF609 ZNF827 ZNRF3 ZSCAN22 ZSCAN30
Column: supp_gr.276898.122_Supplemental_Tables_S1_to_S35.xlsx-Supplemental_Table_S30-GS
Caption: Supplemental Material

Genes (379): ABCC2 ABHD10 ADAM28 ADAMTS5 ADCYAP1R1 AGFG1 AHR AKIRIN1 ALPK1 ANKRD13A ANKRD13B ANKRD44 ANXA4 APBB2 APPL1 ARB2A ARFGEF2 ARIH1 ARL8B ASXL1 ASXL3 ATAD5 ATG14 ATP2B2 ATP8A2 ATXN7 B4GALT5 BBS7 BBX BEND4 BIRC6 BNIP2 BRI3 C2orf68 C2orf69 CAB39 CADM2 CAMK2A CAP1 CBFA2T3 CBR4 CCDC141 CCDC82 CCNYL1 CD151 CD84 CDC14A CDC20B CDKN1B CDR2L CFL2 CHIC1 CHMP4B CIB1 CISD3 CLASP1 CLCN5 CLINT1 CLOCK CNOT6 COL4A3 COL8A2 COLGALT1 COX4I1 CPNE8 CSMD3 CTTNBP2NL CYB561D1 CYB5D1 CYP4A11 CYRIA DBNDD1 DBNDD2 DCP1A DCTD DCUN1D4 DCX DESI2 DNAJC18 DNM3 DNPH1 DSEL E2F6 E2F7 EBF3 EDIL3 EFHD2 EIF2B1 ELAVL2 ELK3 ELL2 EMB ENTPD7 EPM2AIP1 EPX EXOC6B EZH1 EZR FAM111B FAM161A FAM199X FAM76A FAM78A FAM89A FBXO33 FBXW11 FCGR2A FCHSD2 FGF14 FGR FKBP4 FKBP6 FLOT1 FLRT2 FNDC9 FNIP1 FOXP2 FYCO1 GABRA2 GATC GGA3 GHITM GID4 GIGYF2 GJA5 GLE1 GLRB GLUL GNS GOLGA6C GPCPD1 GPR158 GPR63 GREM2 GRM4 GRTP1 GSKIP GSPT1 GTF2A1 GXYLT1 GYG1 HACE1 HAS2 HECTD2 HIF1AN HIPK3 HLF HMBS HNRNPU HOXD8 HPSE IBTK IDO2 IKBKB IMPG2 INSC INTS3 IQGAP2 IQUB IRGQ ITGA8 ITK ITPK1 ITPKB KANSL1L KATNAL1 KCNAB2 KCNK12 KCNN3 KDM2B KIAA0232 KLHL25 KLHL42 KRAS KRTAP5-7 KSR1 KSR2 LAMP5 LEF1 LGALSL LHX4 LIPT2 LPAR3 LSAMP LSM11 LUC7L3 LYAR MAP1A MAP1B MAP2K1 MAP3K2 MAPK1 MAPRE2 MARCKSL1 MCEE MDGA2 MEF2C METAP1 METTL8 MFAP1 MMGT1 MOSPD1 MPZL1 MRO MTNAP1 MTRF1L MTSS1 MTSS2 MXI1 MYO5B NAA20 NDST1 NEURL1B NFIB NHS NHSL1 NKAIN2 NKAIN3 NOL10 NPTN NR1D2 NR2C1 NRG3 NSF NUP43 ODC1 P2RY1 PAFAH1B2 PAQR3 PATL1 PATZ1 PCDH17 PCDH18 PDE5A PDZD8 PEX13 PIGL PITPNC1 PLA2G12A PLAA PLEKHG3 PODXL PPARGC1B PPIG PPP6R3 PRKAB2 PRKG1 PSIP1 PTPN1 PXDC1 QKI RAB14 RAB18 RAB36 RAB6A RAD23B RALGAPB RAPH1 REPS2 RIMOC1 ROBO1 RORA RPS23 RPS6KA5 RRAS RRM2 RYBP SAP30L SASH1 SCN1A SCN2A SCN3A SDC2 SEC63 SEMA6D SEPTIN7 SESN3 SETD6 SH3GL2 SHCBP1 SHISA7 SHOC2 SIRT7 SKP1 SKP2 SLC12A2 SLC16A6 SLC1A1 SLC1A6 SLC24A3 SLC25A12 SLC25A25 SLC25A30 SLC30A7 SLC31A2 SLC36A1 SLC36A2 SLC38A1 SLC38A2 SLC6A16 SLITRK3 SMARCA1 SMURF1 SNAP91 SNRNP48 SNTB2 SOSTDC1 SPATA13 SPIN1 SPOPL SRSF4 SSBP2 ST13 ST6GALNAC3 ST8SIA3 STAU1 STC2 STRADA STT3B STXBP5L SULF1 SUMO1 SYNDIG1 TACC1 TBC1D5 TBC1D8B TBCA TBL1XR1 TBP TESPA1 TFDP2 TINF2 TIPARP TJP1 TMEM108 TMEM184C TMEM185B TMEM196 TMOD3 TMTC3 TNPO1 TRA2B TRAFD1 TRIM33 TRMT61B TTC31 TXLNG UBE2D1 UBE2D3 UBE2L3 UBE2Q1 UBE4B UBR5 UBTD2 UPF1 USP35 USP46 VPS35 VSX1 WARS2 WDR26 WDR31 WDR37 WIPF1 WSCD1 YIPF6 ZBTB34 ZCCHC3 ZDHHC17 ZFAND3 ZFHX3 ZMPSTE24 ZNF12 ZNF148 ZNF609 ZNF827 ZNRF3 ZSCAN22 ZSCAN30
Column: supp_gr.276898.122_Supplemental_Tables_S1_to_S35.xlsx-Supplemental_Table_S30-ensembl_gene_id
Caption: Supplemental Material

Genes (481): A4GALT ABHD15 ACACA ACP6 ACTR1A ADAM22 ADAMTS19 ADAMTS5 ADARB2 ADCYAP1R1 ADD2 AFF2 AGAP1 AKAP13 ALDH18A1 ANGPTL2 ANKRD28 ANKS1B AP1S3 ARID1A ARL3 ASB1 ASTN1 ATP11A ATP11B ATP1B4 ATP8B3 ATXN1 ATXN1L ATXN7L1 ATXN7L3 AZIN1 B3GAT1 B3GNT7 BACE2 BACH2 BAZ1A BCL2L14 BDH2 BEX2 BLTP3A BMERB1 BMPR2 C1QL3 C1QTNF2 C1QTNF6 C1orf198 C3orf62 C3orf70 C9orf72 CACNA1C CACNA2D2 CACNG8 CALN1 CAMK1G CAPN12 CAPN5 CASK CBLN1 CBR1 CBX6 CC2D1B CCDC170 CCDC40 CD177 CD40 CEP15 CHD2 CLMN CMTM3 CNTFR CNTN2 COL26A1 COX18 CREB3L1 CREB3L2 CREB5 CREM CSMD2 CTDSPL2 CTSV CUL5 CXXC5 CYC1 CYFIP2 CYP20A1 CYP27C1 DAB2IP DAD1 DBT DCAF10 DCAF7 DCP2 DCUN1D2 DCUN1D5 DDN DDX5 DDX51 DDX55 DDX6 DENND5A DES DFFA DGCR2 DHX38 DNAAF19 DNM2 DOK6 DSTYK DUSP8 ECSIT EGLN1 ELMO2 ENAH ENG ENTREP2 ERC1 ERCC2 ERN1 EVC F3 FADS1 FAIM2 FAM114A2 FAM149B1 FAM221B FBXL18 FBXO9 FGFR1 FOSL2 FOXRED2 FRAS1 FRMD5 FUT4 FXYD6 FYCO1 GAB2 GADD45G GALNT10 GATA3 GCNT1 GID4 GK5 GNB2 GNL3L GPC6 GPLD1 GPR155 GPR39 GRB10 GRID1 GRID2IP GRIK2 GRIK3 GTF2H5 H6PD HEMK1 HIBADH HIC2 HIP1 HIPK2 HMBOX1 HMGA2 HNRNPA1 HNRNPA1L2 HNRNPA3 HOXD4 HRH4 HTT ICAM1 IFT122 IFT57 IGFBP5 IKZF3 IL17REL INIP IPO7 IQSEC1 IRGQ ISG20L2 ITGB3 ITM2C JAG2 KAZALD1 KAZN KCNA5 KCNC1 KCNK3 KCNMB2 KCNMB4 KCTD15 KCTD20 KCTD7 KIF13A KIF14 KIF6 KLHL13 KLHL21 KLHL29 KLHL3 KPNA6 KREMEN1 LAMC1 LAX1 LDB2 LDLRAD4 LIN28A LONRF2 LPP LRAT LRRC49 LRRC57 LRSAM1 LYRM7 MAMSTR MAP3K13 MAPK10 MAPK6 MASP1 MBTD1 MECP2 MED1 MEF2A MEIS1 MEIS2 MFAP3L MICAL3 MMP11 MMP16 MMP19 MMP24 MON1B MPRIP MR1 MRC2 MRPL23 MRPL27 MYCBP MYO5A N4BP1 NANOS1 NAV2 NAV3 NCAPH NECAB1 NEK6 NFAM1 NFASC NHLRC3 NKD1 NKD2 NKTR NLRC3 NMNAT1 NMNAT3 NMT2 NOTCH2 NSUN5 NTMT1 NUAK1 NUDCD3 NUTF2 NXPH3 OPA3 ORAI2 OTUD1 OTUD6A OXR1 PADI3 PALLD PANX2 PARD3B PBX1 PCDH17 PCMTD1 PDE7A PDHA1 PDPR PDS5A PFKFB2 PHIP PHKG1 PIAS1 PIAS2 PIP5K1C PISD PITPNM2 PIWIL2 PKD1L2 PKNOX2 PKP1 PLAC8 PLEKHA2 PLEKHG4B PLXNA4 PMPCA PNMA5 PNPLA3 POC1A POFUT1 POLH POLR1B POLR2L PPARA PPARGC1B PPP1R16B PPP1R17 PPP1R3B PPP2R5D PRDM15 PRDM6 PRKCA PROKR2 PRPF40A PRR11 PRRX1 PRX PSD4 PTGIS PTPRT PURB R3HDM1 RAB10 RAB11FIP3 RAB3B RAB3IP RAB5B RANGRF RASSF3 RBFOX2 RBM33 REEP5 RFC5 RFFL RFX3 RFX4 RGL1 RGS9BP RHOBTB2 RIMS4 RND2 RND3 RNF10 RNF144A RNF185 RNF213 RPAP2 RPL22L1 RPRD2 RRP7A RSAD1 RSPO2 RSPO4 RWDD1 RXRA SAMD8 SARM1 SCML2 SEC22C SFTPB SH3TC2 SIT1 SLC24A3 SLC24A4 SLC25A19 SLC25A42 SLC43A2 SLC46A1 SLC5A6 SLC66A1 SLC6A1 SLC6A17 SLC6A6 SLC8A3 SLC9A5 SMARCD1 SMIM13 SNPH SNRPC SNX22 SNX8 SORL1 SORT1 SPPL3 SPSB4 SPTY2D1 SRF SRGAP2 SSTR5 ST3GAL1 ST3GAL3 STC2 STEAP3 STK16 STK38L STOX2 SUDS3 SYNPO2 SYP SYPL2 SYT15 SZRD1 TANC2 TBC1D15 TBC1D8B TBL1XR1 TCEANC2 TCF7L2 TEF TESPA1 TLCD2 TLDC2 TLN2 TMEM106A TMEM127 TMEM144 TMEM178B TMEM80 TMEM98 TNFAIP3 TNFRSF10D TNFRSF11A TNN TPCN1 TRAM2 TRIB2 TRIOBP TSLIG3A TTPAL TULP4 TYRO3 UBAP2 UBN2 UBQLNL UBXN7 UCK2 UNC5CL USP42 USP46 VAV2 WDTC1 WIPI2 WWTR1 XDH XIAP XPO4 XPR1 YTHDC2 ZBTB43 ZCCHC17 ZDHHC17 ZFP1 ZFP41 ZFPM2 ZHX1 ZHX3 ZKSCAN1 ZMYND8 ZNF101 ZNF138 ZNF14 ZNF182 ZNF233 ZNF268 ZNF276 ZNF346 ZNF43 ZNF430 ZNF445 ZNF536 ZNF578 ZNF589 ZNF667 ZNF701 ZNF709 ZNF740 ZNF75A ZNF768 ZNF770 ZNF821 ZNF845
Column: supp_gr.276898.122_Supplemental_Tables_S1_to_S35.xlsx-Supplemental_Table_S31-GS
Caption: Supplemental Material

Genes (483): A4GALT ABHD15 ACACA ACP6 ACTR1A ADAM22 ADAMTS19 ADAMTS5 ADARB2 ADCYAP1R1 ADD2 AFF2 AGAP1 AKAP13 ALDH18A1 ANGPTL2 ANKRD28 ANKS1B AP1S3 ARID1A ARL3 ASB1 ASTN1 ATP11A ATP11B ATP1B4 ATP8B3 ATXN1 ATXN1L ATXN7L1 ATXN7L3 AZIN1 B3GAT1 B3GNT7 BACE2 BACH2 BAZ1A BCL2L14 BDH2 BEX2 BLTP3A BMERB1 BMPR2 C1QL3 C1QTNF2 C1QTNF6 C1orf198 C3orf62 C3orf70 C9orf72 CACNA1C CACNA2D2 CACNG8 CALN1 CAMK1G CAPN12 CAPN5 CASK CBLN1 CBR1 CBX6 CC2D1B CCDC170 CCDC40 CD177 CD40 CEP15 CHD2 CLMN CMTM3 CNTFR CNTN2 COL26A1 COX18 CREB3L1 CREB3L2 CREB5 CREM CSMD2 CTDSPL2 CTSV CUL5 CXXC5 CYC1 CYFIP2 CYP20A1 CYP27C1 DAB2IP DAD1 DBT DCAF10 DCAF7 DCP2 DCUN1D2 DCUN1D5 DDN DDX5 DDX51 DDX55 DDX6 DENND5A DES DFFA DGCR2 DHX38 DNAAF19 DNM2 DOK6 DSTYK DUSP8 ECSIT EGLN1 ELMO2 ENAH ENG ENTREP2 ERC1 ERCC2 ERN1 EVC F3 FADS1 FAIM2 FAM114A2 FAM149B1 FAM221B FBXL18 FBXO9 FGFR1 FOSL2 FOXRED2 FRAS1 FRMD5 FUT4 FXYD6 FYCO1 GAB2 GADD45G GALNT10 GATA3 GCNT1 GID4 GK5 GNB2 GNL3L GPC6 GPLD1 GPR155 GPR39 GRB10 GRID1 GRID2IP GRIK2 GRIK3 GTF2H5 H6PD HEMK1 HIBADH HIC2 HIP1 HIPK2 HMBOX1 HMGA2 HNRNPA1 HNRNPA1L2 HNRNPA3 HOXD4 HRH4 HTT ICAM1 IFT122 IFT57 IGFBP5 IKZF3 IL17REL INIP IPO7 IQSEC1 IRGQ ISG20L2 ITGB3 ITM2C JAG2 KAZALD1 KAZN KCNA5 KCNC1 KCNK3 KCNMB2 KCNMB4 KCTD15 KCTD20 KCTD7 KIF13A KIF14 KIF6 KLHL13 KLHL21 KLHL29 KLHL3 KPNA6 KREMEN1 LAMC1 LAX1 LDB2 LDLRAD4 LIN28A LONRF2 LPP LRAT LRRC49 LRRC57 LRSAM1 LYRM7 MAMSTR MAP3K13 MAPK10 MAPK6 MASP1 MBTD1 MECP2 MED1 MEF2A MEIS1 MEIS2 MFAP3L MICAL3 MMP11 MMP16 MMP19 MMP24 MON1B MPRIP MR1 MRC2 MRPL23 MRPL27 MYCBP MYO5A N4BP1 NANOS1 NAV2 NAV3 NCAPH NECAB1 NEK6 NFAM1 NFASC NHLRC3 NKD1 NKD2 NKTR NLRC3 NMNAT1 NMNAT3 NMT2 NOTCH2 NSUN5 NTMT1 NUAK1 NUDCD3 NUTF2 NXPH3 OPA3 ORAI2 OTUD1 OTUD6A OXR1 PADI3 PALLD PANX2 PARD3B PBX1 PCDH17 PCMTD1 PDE7A PDHA1 PDPR PDS5A PFKFB2 PHIP PHKG1 PIAS1 PIAS2 PIP5K1C PISD PITPNM2 PIWIL2 PKD1L2 PKNOX2 PKP1 PLAC8 PLEKHA2 PLEKHG4B PLXNA4 PMPCA PNMA5 PNPLA3 POC1A POFUT1 POLH POLR1B POLR2L PPARA PPARGC1B PPP1R16B PPP1R17 PPP1R3B PPP2R5D PRDM15 PRDM6 PRKCA PROKR2 PRPF40A PRR11 PRRX1 PRX PSD4 PTGIS PTPRT PURB R3HDM1 RAB10 RAB11FIP3 RAB3B RAB3IP RAB5B RANGRF RASSF3 RBFOX2 RBM33 REEP5 RFC5 RFFL RFX3 RFX4 RGL1 RGS9BP RHOBTB2 RIMS4 RND2 RND3 RNF10 RNF144A RNF185 RNF213 RPAP2 RPL22L1 RPRD2 RRP7A RSAD1 RSPO2 RSPO4 RWDD1 RXRA SAMD8 SARM1 SCML2 SEC22C SEPTIN4 SEPTIN5 SFTPB SH3TC2 SIT1 SLC24A3 SLC24A4 SLC25A19 SLC25A42 SLC43A2 SLC46A1 SLC5A6 SLC66A1 SLC6A1 SLC6A17 SLC6A6 SLC8A3 SLC9A5 SMARCD1 SMIM13 SNPH SNRPC SNX22 SNX8 SORL1 SORT1 SPPL3 SPSB4 SPTY2D1 SRF SRGAP2 SSTR5 ST3GAL1 ST3GAL3 STC2 STEAP3 STK16 STK38L STOX2 SUDS3 SYNPO2 SYP SYPL2 SYT15 SZRD1 TANC2 TBC1D15 TBC1D8B TBL1XR1 TCEANC2 TCF7L2 TEF TESPA1 TLCD2 TLDC2 TLN2 TMEM106A TMEM127 TMEM144 TMEM178B TMEM80 TMEM98 TNFAIP3 TNFRSF10D TNFRSF11A TNN TPCN1 TRAM2 TRIB2 TRIOBP TSLIG3A TTPAL TULP4 TYRO3 UBAP2 UBN2 UBQLNL UBXN7 UCK2 UNC5CL USP42 USP46 VAV2 WDTC1 WIPI2 WWTR1 XDH XIAP XPO4 XPR1 YTHDC2 ZBTB43 ZCCHC17 ZDHHC17 ZFP1 ZFP41 ZFPM2 ZHX1 ZHX3 ZKSCAN1 ZMYND8 ZNF101 ZNF138 ZNF14 ZNF182 ZNF233 ZNF268 ZNF276 ZNF346 ZNF43 ZNF430 ZNF445 ZNF536 ZNF578 ZNF589 ZNF667 ZNF701 ZNF709 ZNF740 ZNF75A ZNF768 ZNF770 ZNF821 ZNF845
Column: supp_gr.276898.122_Supplemental_Tables_S1_to_S35.xlsx-Supplemental_Table_S31-ensembl_gene_id
Caption: Supplemental Material

Genes (470): AAK1 AASDHPPT AASS ACSS3 ACTR2 ADAM22 ADNP AFF2 AFG2A AHCTF1 AKAP6 ALG10 ALG10B ALG2 ALOX12 ALPK1 AP1S2 AP3M2 APH1B ARF3 ARFGEF2 ARHGEF33 ARHGEF38 ARID1A ARID2 ARK2N ARRDC3 ASF1A ATCAY ATG10 ATOH8 ATP2B2 AVL9 B2M BACH2 BDH2 BMP8B BOD1 BSDC1 BTG1 C3orf62 C5 CAB39 CABP4 CALU CCDC126 CCDC43 CCDC68 CCDC85A CCNT2 CCR10 CD84 CDC27 CEBPB CEP120 CEP135 CERS2 CFAP91 CGGBP1 CGRRF1 CHML CHST11 CHST15 CHURC1 CLASP2 COA8 COBLL1 COCH COL1A1 COL4A1 CPEB2 CPSF6 CPSF7 CRCP CRISPLD1 CSGALNACT2 CSNK1A1 CSNK1G1 CSRNP3 CTNNA3 CXADR CYBRD1 CYP20A1 CYP26B1 DACH2 DAG1 DBN1 DBT DCLK3 DCTD DCTN5 DCUN1D5 DDHD1 DDX5 DDX51 DERL1 DGKE DHODH DHRS7 DIDO1 DIP2C DIS3 DIXDC1 DNAJC15 DNAJC28 DOCK5 DOCK7 DSTYK DYRK4 DZIP3 EDNRB EGLN1 EIF1AY EIF4G2 ELAVL3 ELK3 ELP5 ENTPD1 EPB41L4A ERAP1 ERC2 ERP44 EVPL F7 FADS1 FAM111B FAM169A FANCA FAR2 FAS FBXL4 FBXO30 FBXO42 FDX1 FGD4 FHIP2A FKBP14 FKBP5 FNDC9 FOXK1 FRMD4B FUT8 GAB1 GCNT1 GFPT1 GK5 GNE GOLT1B GPRIN3 GREM2 GRIA2 GRID2 GRM3 GTF2A1 GTF3C4 HAUS2 HCN1 HELZ HEPH HEXA HEY1 HIPK3 HLF HMGA2 HMGCS1 HMGN3 HOXA1 ICA1L IFIT5 IGF2R IGSF5 IKZF5 INSC INTS6 IPPK IRF2BP2 ISY1-RAB43 ITGAL IYD JAG1 JAKMIP2 KAT6A KCMF1 KCNH4 KCNH8 KCNJ11 KCNJ6 KCNN3 KCNS3 KDELR2 KDM4A KDM5A KIF3A KIF3B KLHL1 KLRG1 KPNA1 KPNA3 LAPTM4B LCTL LDLR LGALS8 LIAT1 LIN7A LMLN LPP LRAT LRATD2 LRGUK LRP12 LRP8 LRRC4B LUZP2 LYRM2 LZIC MAGEA10 MAN1A2 MAP3K15 MAP3K2 MAP3K7 MAP3K7CL MAP4 MAPDA MAPK6 MAPT MBNL3 MCPH1 MCUR1 MDFIC MDM4 MED20 MFHAS1 MFSD1 MFSD6 MIPOL1 MLLT10 MMD MRFAP1 MRPS11 MSL2 MTHFD1L MTMR1 MTMR10 MYH10 MYH15 NAMPT NAP1L1 NAT9 NAV3 NCBP1 NECAB1 NET1 NFAT5 NFIA NFKB1 NID1 NIPAL1 NKAIN3 NKAIN4 NME7 NME9 NPY5R NR1D2 NRSN1 NSUN5 ONECUT2 OPA3 OPRK1 OSBPL3 OXTR PAPOLA PAPPA2 PCDH7 PCED1B PCGF3 PCSK5 PDCD6 PDE10A PDGFA PDGFC PDK1 PEG10 PGAP2 PGS1 PICALM PIGK PIK3CB PIR PLEKHA5 PMPCB PNPLA4 POLH PPCDC PPIF PPM1E PPM1L PRDX3 PRKX PRLR PRPF4 PRPF40B PRPSAP1 PRRC2C PSMD8 PTAR1 PTBP2 PTEN PTGES3 RAB11FIP2 RAB15 RAB3C RAB43 RAB8B RABGAP1 RABIF RALA RANBP9 RAPH1 RASA3 RASSF8 RBM41 RBM46 RCN2 RIMKLB RIMS1 RMND5A RNF220 RORA RPS6KA2 RPS6KC1 RSL1D1 RSPO2 RUMY1 RUMY2 RUMY3 RUMY4 RUNX1 SACS SAMD12 SASH1 SBNO1 SCAF8 SCML4 SCN3A SCN9A SCP2 SERTAD2 SETBP1 SETX SGIP1 SGK1 SH3RF3 SHANK2 SHCBP1 SHPRH SLC12A6 SLC22A3 SLC23A2 SLC24A1 SLC24A2 SLC25A53 SLC39A9 SLC44A1 SLC7A1 SLC7A6OS SLC8A1 SLC9A4 SLC9A7 SMAD4 SMG1 SMG8 SNTG1 SNX31 SOAT1 SOX5 SP3 SRGAP3 SRSF10 SRSF2 SRSF3 SSH2 SSX2IP ST8SIA4 STAC STAR STARD4 STAT3 STOX2 SUPT6H SURF6 SYT4 TAFA2 TARDBP TBCA TDP1 TECRL TERF1 TFB1M THUMPD3 TIMM50 TLE4 TM9SF3 TMEM106A TMEM106C TMEM165 TMEM185A TMEM245 TMEM74 TMEM87A TMLHE TMOD2 TMTC1 TNFSF14 TNPO1 TNRC6B TOR1AIP1 TRAPPC3 TRIM56 TRIM7 TRIM71 TSNAX TSPAN5 TSPO TSPYL5 TTC13 TTC14 TTPA TTPAL TUSC3 UBE2K UCN2 UGT8 ULBP1 ULBP3 UNC80 USP9X VLDLR VPS13A VPS53 VSTM4 VWC2 WBP4 WDHD1 XDH ZBED4 ZDHHC17 ZEB2 ZFHX3 ZFHX4 ZFP14 ZFP82 ZFX ZNF195 ZNF197 ZNF208 ZNF268 ZNF318 ZNF366 ZNF430 ZNF441 ZNF480 ZNF506 ZNF514 ZNF568 ZNF569 ZNF585A ZNF587 ZNF644 ZNF737 ZNF772
Column: supp_gr.276898.122_Supplemental_Tables_S1_to_S35.xlsx-Supplemental_Table_S32-GS
Caption: Supplemental Material

Paper: PMC9712626 (part 3 of 4)
